Paper: PMC3634618
Gene lists read by software from the paper's tables and supplementary files (Rummagene). Names were converted to human gene symbols, whatever the organism studied; row order is not kept.

Column: v1.xml-Table_1-Gene_Locus
Genes (40): HNF1A, PCSK1, TCF7L2, HHEX, TLE4, CDKAL1, ADRA2A, FADS1, GIPR, BCL11A, MTNR1B, FTO, G6PC2, IGF1, LARP6, MADD, SLC30A8, KLF14, KCNQ1, GLIS3, PRC1, DUSP9, IRS1, THADA, HNF1B, CRY2, C2CD4B, ADCY5, SLC2A2, PROX1, ZBED3, GCK, GCKR, WFS1, NOTCH2, HMGA2, JAZF1, ZFAND6, SGSM2, IGF2BP2
